Paper: PMC3519884
Gene lists read by software from the paper's tables and supplementary files (Rummagene). Names were converted to human gene symbols, whatever the organism studied; row order is not kept.

Column: pone.0051448.s001.xlsx-Sheet1-Gene_symbol
Caption: indicating that GRA15 does induce the expression of a subset of IFNγ responsive genes (**Data S1**)  GRA15-regulated IFNγ responsive genes. 374 genes induced by IFNγ treatment and by Pru infection in a published microarray analysis and also present in a microarray analysis of HFFs infected with GRA15-deficient and GRA15-overexpressing Toxoplasma strains are listed. Whether these genes were also found to be at least two-fold GRA15-regulated in at least one parasite genetic background is also indicated.(XLSX)  Click here for additional data file
Genes (354): ABCB9, ABCF2, ABHD17B, ACACA, ACP3, ACSL6, ADAP1, ADK, AKAP13, AMH, AMIGO2, ANKHD1, ANKRD46, APBA2, ARHGAP22, ARHGEF26, ASF1A, ATP5IF1, ATP9A, ATXN10, AURKA, B4GALT7, BAG5, BEX1, BPHL, BRCA1, BRCC3, BRDT, BTBD7, CACNG4, CAPN9, CASP4, CASP9, CCL2, CCN4, CCN5, CCNB2, CD2AP, CD59, CD80, CDC14A, CDCA3, CDH5, CENPP, CENPQ, CENPU, CEP15, CH25H, CHAF1A, CHORDC1, CHRNA10, CIAO1, CIT, CNBP, COL4A6, COPG1, CREB5, CSDE1, CSF2, CTRL, CTSS, CXCL10, CYBB, CYP2A6, CYP2A7, CYP3A43, CYP3A5, DCLRE1C, DDX10, DEFB1, DICER1, DIO2, DMXL1, DPP3, DRC8, DUSP4, DUSP5, DUSP6, EDC3, ELL2, ELOVL5, ELOVL6, EPHB1, ERBB3, ETF1, EVPL, FAM76A, FAN1, FCGBP, FERRY3, FGA, FGF7, FNTA, FST, FTSJ1, GATA4, GCFC2, GCH1, GEMIN4, GFRA3, GK, GLI2, GNA14, GNAO1, GNG4, GNGT1, GOSR2, GPKOW, GPR88, GRB7, H2AC16, H4C8, HAS2, HBZ, HDAC5, HEYL, HLA-DOB, HMBOX1, HMGA2, HMGN4, HMOX1, HOXB9, HR, HS3ST3B1, HSPA4L, HSPB2, IDH3A, IFNAR1, IGFBP2, IKBKB, IL11RA, IL18R1, IL1A, JPT1, KCNAB1, KCNJ13, KCTD17, KDM7A, KIF2A, KISS1, KLF6, KLK2, KNG1, KPNA5, KPNA6, LARS2, LCMT2, LCP1, LIPG, LMAN1, LPCAT1, LRCH3, LUC7L3, LY6H, MAOA, MAP3K12, MAP3K8, MAP6D1, MAU2, MBD4, MBP, MCM2, MCUR1, MDFIC, MFSD12, MGAM, MPP3, MRPL19, MSX1, MT1F, MT1G, MUC5B, MYO1B, NAAA, NAMPT, NAV3, NEFM, NFASC, NFE2L1, NIT2, NPR1, NPRL3, NSG1, NUDT15, OAS3, OSBPL3, OSER1, OSTM1, OVOL2, OXSR1, PA2G4, PAK2, PAM, PANX1, PARD6B, PARP12, PATJ, PCDH9, PCSK1, PDE4D, PELI2, PFKFB1, PHF14, PHF3, PHLDA1, PIEZO2, PIMREG, PKP2, PLD3, PLEKHG6, PLK1, PLK3, PLPBP, PLXNA2, PMAIP1, PMM1, PMS2, PNPLA6, PNPO, POLD3, POU2F2, PPP1CA, PPP2CA, PRDM16, PREB, PRKAR2B, PROX1, PRPS1, PRRG4, PSKH1, PSMB5, PSME4, PSPC1, PTCD3, PTGDS, PTPN14, PTPRE, PTTG1, RAB27A, RABEP1, RAC2, RALGAPB, RANBP9, RASSF4, RBM12, RBM15B, RBMX, REG1B, RIMS2, RNF111, RNFT2, RP2, RPL18A, RRP15, RSBN1, RUVBL2, RWDD3, SAP130, SCAMP5, SCEL, SCGB2A2, SCML1, SCML2, SDK2, SEC14L3, SERF1A, SERP1, SF3A2, SHMT1, SIK2, SIN3B, SKA1, SLC11A2, SLC14A1, SLC20A2, SLC2A3, SLC2A5, SLC6A15, SLC7A11, SLCO1B1, SMG5, SMYD5, SNAPC1, SNAPC3, SNX24, SOX13, SPAG5, SPRR1A, SREBF2, SSR4, ST3GAL6, STEAP1, STIL, SUB1, SUGP2, SYCP2, TAC1, TAGLN3, TAP2, TBCE, TCF15, TCIM, TCN2, TFPI2, TFPT, THOC2, THPO, THSD7A, TIPARP, TK2, TLR2, TLR6, TNC, TNFAIP3, TNFRSF1B, TNKS2, TNNC1, TNRC6B, TOMM70, TRAF2, TREM2, TRIM66, TRMT61A, TSEN34, TTN, TUFM, UBL5, UBXN6, UCHL5, UST, VAC14, VCX2, VCY1B, VPS13A, VPS50, VWF, WAC, WDR18, WDR7, WWC1, XPO4, XRCC3, YIPF6, YOD1, ZCCHC10, ZFC3H1, ZFP69B, ZMYM1, ZNF106, ZNF133, ZNF211, ZNF576, ZNF79, ZNF93
